Paper: PMC6433841
Source: Rummagene, which extracts columns of genes from supplementary tables. Genes are given as human symbols even where the study used another organism, and not in the table's order.

Column: fphys-10-00221.nxml--Sample_ID
Caption: coelomic fluid of normal A. japonicus at concentrations ranging from 120.01 to 165.38 ng/L (**Table 1**)  Concentrations of melatonin in the coelomic fluid of A. japonicus based on the method of ELISA testC1C2C3C4C5C6C7C8
Genes (6): C7, C6, C5, C2, C4A, C3
